Gene lists read by software from the paper's tables and supplementary files (Rummagene). Names were converted to human gene symbols, whatever the organism studied; row order is not kept.

Genes (9): BBS9, C12orf57, C5, C6, C7, C9, NUCLEOLIN, PLAC8, TBL1XR1
Column: ol3c01538_si_001.pdf-6-C3
Caption: ol3c01538_si_001.pdf

Paper: PMC10334467
